Paper: PMC13729249
Gene lists read by software from the paper's tables and supplementary files (Rummagene). Names were converted to human gene symbols, whatever the organism studied; row order is not kept.

Column: Table_1.docx-0-Cognitive_assessment; Table_1.docx-1-Cognitive_assessment
Genes (5): CA1, CA2, CA3, CA4, CA5A
